Paper: PMC11536168
Source: Rummagene, which extracts columns of genes from supplementary tables. Genes are given as human symbols even where the study used another organism, and not in the table's order.

Column: pnas.2416722121.sd02.xlsx-Fig_5D_and_Fig_S3A-C-Gene_names
Genes (2165): AAAS AAGAB AAK1 AAMDC AAMP AARS1 AARS2 AARSD1 AASDHPPT AATF ABCB4 ABCB7 ABCC1 ABCE1 ABCF1 ABCF2 ABHD10 ABHD14B ABLIM2 ABRACL ACAA2 ACACA ACADM ACADS ACADSB ACADVL ACAP1 ACAP2 ACAT1 ACAT2 ACBD3 ACIN1 ACLY ACO1 ACO2 ACOT13 ACOT7 ACOX1 ACP1 ACSF3 ACSS1 ACTR10 ACTR1A ACTR2 ACYP1 ADA ADAR ADD1 ADD3 ADH5 ADI1 ADNP ADPRS ADRM1 ADSL AFF4 AGFG2 AGL AGPS AHCY AHNAK AHSA1 AIFM1 AIMP1 AIMP2 AIP AK2 AK6 AKAP8 AKAP8L AKAP9 AKR1A1 AKR7A2 ALAD ALDH18A1 ALDH5A1 ALDH6A1 ALDH9A1 ALKBH5 ALYREF AMD1 AMFR AMOTL1 AMPD2 ANAPC1 ANAPC7 ANKLE2 ANP32E ANXA1 ANXA5 ANXA6 ANXA7 AP1G1 AP2M1 AP2S1 APBB1IP APEH APEX1 API5 APIP APOL2 APRT AQR ARCN1 ARFGAP1 ARFGAP2 ARFGAP3 ARFIP2 ARGLU1 ARHGAP1 ARHGAP17 ARHGAP45 ARHGDIA ARHGDIB ARHGEF1 ARHGEF2 ARID2 ARID4A ARK2N ARL2 ARL2BP ARL3 ARL6 ARL6IP4 ARL6IP5 ARMC6 ARPC2 ARPC3 ARPC4 ARPC5 ARPC5L ASAH1 ASCC3 ASNS ASRGL1 ASS1 ATAD2 ATG3 ATIC ATL3 ATP10B ATP1B3 ATP2B4 ATP5F1A ATP5F1B ATP5F1C ATP5F1D ATP5IF1 ATP5ME ATP5MF ATP5MG ATP5MK ATP5PB ATP5PD ATP5PF ATP5PO ATP6V1A ATP6V1C1 ATP6V1F ATP6V1H ATXN10 B2M BABAM1 BACC1 BAG2 BAG6 BANF1 BAZ1A BAZ1B BCAP31 BCAS2 BCAT1 BCL7B BCLAF1 BCR BICD1 BID BIN2 BIRC5 BKGD BLM BLMH BLOC1S2 BLTP2 BLVRA BMS1 BOLA2 BOP1 BPNT1 BRD2 BRD8 BRI3BP BRK1 BRSK2 BSG BST2 BUB1 BUB1B BUB3 BUD13 BUD31 BYSL BZW1 BZW2 C12orf57 C18orf32 C1QBP C1orf174 C2orf76 C9orf40 C9orf78 CAAP1 CAB39 CACYBP CALCOCO2 CALR CALU CANX CAP1 CAPG CAPN1 CAPN7 CAPRIN1 CAPZB CARHSP1 CARM1 CARMIL2 CARS1 CASC3 CASP2 CASP3 CASP6 CAT CBFB CCAR1 CCAR2 CCDC102A CCDC117 CCDC12 CCDC124 CCDC171 CCDC22 CCDC6 CCDC86 CCDC97 CCK CCNA2 CCNB1 CCND3 CCNH CCNL1 CCNT1 CCT2 CCT3 CCT4 CCT5 CCT7 CCT8 CD1B CD1C CD2 CD247 CD2AP CD2BP2 CD3D CD3E CD3G CD47 CD5 CD53 CD81 CD82 CD99 CDC123 CDC16 CDC20 CDC27 CDC37 CDC40 CDC42 CDC45 CDC5L CDC73 CDCA7 CDCA7L CDCA8 CDK4 CDK5RAP3 CDK6 CDK9 CDKAL1 CDKN2AIP CDV3 CEACAM16 CELF1 CELF2 CENPF CENPH CEP135 CEP290 CEP41 CEP85 CEP95 CERS6 CETN3 CFAP20 CFDP1 CGGBP1 CGN CHAC2 CHAF1A CHAF1B CHAMP1 CHCHD3 CHD1L CHEK1 CHERP CHMP1B CHMP2B CHMP4A CHMP5 CHMP6 CHORDC1 CHP1 CHTF8 CHTOP CHURC1 CIAO1 CIAO2B CIAPIN1 CIRBP CISD1 CISD2 CIT CKAP2 CKAP5 CKS1B CKS2 CLIC1 CLIC4 CLINT1 CLNS1A CLPB CLPP CLSPN CLTA CLTB CLUH CLVS1 CMAS CMPK1 CNBP CNDP2 CNOT1 CNOT10 CNOT11 CNOT7 CNOT8 CNP CNPY3 COA3 COA4 COA6 COG7 COL6A6 COMMD4 COMT COPA COPB1 COPB2 COPE COPG1 COPRS COPS2 COPS3 COPS4 COPS5 COPS6 COPS7B COPZ1 CORO1A CORO1C COTL1 COX17 COX4I1 COX5A COX5B COX6B1 COX6C COX7A2 COX7C COXFA4 CPLX4 CPNE1 CPOX CPSF2 CPSF3 CPSF6 CPSF7 CPT1A CRBN CRIP1 CRKL CRLF3 CRNKL1 CRYZ CS CSDE1 CSE1L CSNK2B CSTB CSTF1 CSTF2 CTAG1A CTBP1 CTCF CTNNBL1 CTPS1 CTR9 CTSB CTSC CTSD CUL1 CUL2 CUL3 CUTA CWC22 CWC27 CWF19L1 CXCR4 CXXC1 CYB5B CYB5R3 CYCS CZIB DAD1 DAP DARS1 DARS2 DAZAP1 DBI DBN1 DBNL DCAF13 DCAF7 DCK DCP1A DCPH1 DCPS DCTN1 DCTN2 DCTN3 DCTN4 DCTN5 DDA1 DDAH2 DDB1 DDI2 DDOST DDRGK1 DDX1 DDX10 DDX18 DDX23 DDX24 DDX27 DDX42 DDX46 DDX51 DDX55 DDX56 DDX6 DECR1 DEF6 DEK DENND4C DENR DESI2 DFFA DGKA DHCR7 DHPS DHX15 DHX29 DHX36 DHX9 DIABLO DIAPH1 DIDO1 DIP2B DIS3 DKC1 DLAT DLD DLGAP5 DMAP1 DNAAF5 DNAH2 DNAH6 DNAJA1 DNAJA2 DNAJB11 DNAJC11 DNAJC17 DNAJC2 DNAJC3 DNAJC7 DNAJC8 DNAJC9 DNM1L DNMT1 DNPEP DNPH1 DNTTIP2 DOCK2 DOHH DPF2 DPH2 DPM1 DPM3 DPP3 DPP9 DPYSL5 DR1 DRAP1 DRG1 DSCC1 DSN1 DSTN DTL DTYMK DUSP11 DUSP12 DUT DYNC1H1 DYNC1I2 DYNC1LI1 DYNLT1 EBNA1BP2 EBP ECH1 ECHDC1 ECHS1 ECI2 EDC3 EDC4 EDF1 EDRF1 EEA1 EEF1B2 EEF1D EEF1E1 EEF1G EEFSEC EFHD2 EFR3A EIF1AD EIF2A EIF2AK2 EIF2B1 EIF2B2 EIF2B3 EIF2B5 EIF2S1 EIF2S2 EIF3A EIF3B EIF3D EIF3E EIF3F EIF3G EIF3H EIF3I EIF3J EIF3K EIF3L EIF3M EIF4B EIF4E EIF4G1 EIF4G2 EIF4H EIF5 EIF5B EIF6 ELAC2 ELAVL1 ELF1 ELOB ELOC ELOVL5 ELP1 EMC1 EMC7 EMC8 EMD ENOPH1 ENSA ENY2 EPB41 EPB41L2 EPS15 EPS15L1 ERAP1 ERAP2 ERGIC1 ERH ERP29 ERP44 ESCO2 ESD ESF1 ESS2 ESYT1 ESYT2 ETF1 ETFA ETFB ETHE1 ETNK1 ETS1 EVL EWSR1 EXOC7 EXOG EXOSC1 EXOSC10 EXOSC2 EXOSC3 EXOSC4 EXOSC7 EXOSC8 EXOSC9 FADD FADS2 FAF1 FAF2 FAM111A FAM111B FAM120C FAM135B FAM162A FAM169A FAM193B FAM32A FAM91A1 FANCI FARSA FARSB FASN FASTKD4 FAU FBF1 FDFT1 FDPS FDX1 FECH FEN1 FERMT3 FGFR1OP2 FH FHIP2A FIP1L1 FKBP15 FKBP1A FKBP3 FKBP4 FKBP5 FKBP8 FLII FMNL1 FMR1 FN3KRP FNBP1 FNTA FOXRED1 FRG1 FRMPD3 FTH1 FTO FTSJ3 FXYD2 FYB1 FYCO1 G3BP1 G3BP2 G6PD GABPA GADD45GIP1 GALE GALK1 GALNT2 GALNT7 GAMT GANAB GAPDH GAPVD1 GAR1 GART GBE1 GBP4 GCLC GCLM GCN1 GDAP1 GET3 GFM1 GFUS GGCT GGH GIGYF2 GIMAP4 GIMAP5 GINS3 GINS4 GIPC1 GJC2 GLG1 GLIPR2 GLO1 GLOD4 GLRX GLRX3 GLRX5 GLS GLS2 GLUL GLYR1 GMEB2 GMNN GMPPA GMPS GNAS GNE GNG2 GNG5 GNL1 GNL2 GNL3 GNPDA1 GNS GOLGB1 GOLPH3 GOLPH3L GON7 GOPC GORASP2 GOSR1 GOT1 GOT2 GPATCH2 GPATCH8 GPI GPKOW GPS1 GPS2 GPX4 GRAMD1C GRAP2 GRB2 GRHPR GRPEL1 GRSF1 GRWD1 GSK3A GSR GSS GSTK1 GSTM3 GSTO1 GSTP1 GTF2A1 GTF2B GTF2F1 GTF2I GTF3C1 GTF3C3 GTF3C4 GTPBP1 GTPBP4 GTSE1 GUK1 GYPC H1-10 H1-5 H2BC26 H4C1 HADH HADHA HADHB HAGH HAT1 HAUS1 HBS1L HCFC1 HCLS1 HDGF HDGFL2 HDHD5 HDLBP HEATR1 HEATR4 HEBP2 HELLS HGS HIBADH HIBCH HIGD1A HINT1 HJURP HLTF HM13 HMG20A HMGA1 HMGB3 HMGCL HMGN1 HMGN2 HMGN5 HMMR HMOX2 HNRNPA0 HNRNPAB HNRNPH3 HNRNPK HNRNPL HNRNPM HNRNPU HNRNPUL1 HNRNPUL2 HOOK3 HP1BP3 HPF1 HPRT1 HSBP1 HSD17B10 HSD17B4 HSDL2 HSPA14 HSPBP1 HSPD1 HSPE1 HTATSF1 HUWE1 HYOU1 HYPK IARS1 IARS2 ICAM2 ICAM3 IDE IDH3A IDH3B IDI1 IFI16 IFT25 IFT27 IGBP1 IGF2BP1 IGF2BP3 IGF2R IGFBP2 IK IKBKG IKZF1 ILF2 ILKAP IMMT IMP3 IMPA1 INCENP INTS14 INTS3 IPO11 IPO4 IPO7 IPO9 IQGAP2 IRF2BP1 IRF2BP2 IRF2BPL ISG15 ISOC1 IST1 ISY1 ITCH ITGA4 ITGAL ITGB1 ITGB2 ITM2A ITPA IWS1 JADE3 JAGN1 JAKMIP1 JPT1 KARS1 KBTBD11 KCNAB2 KCTD5 KDM1A KDM2A KDM5A KGD4 KHDC4 KIAA1143 KIF11 KIF15 KIF18B KIF20A KIF22 KIF23 KIF2C KIF3A KIF4A KIFBP KIFC1 KIR2DL4 KPNA2 KPNB1 KRI1 KRR1 KTI12 KTN1 KYAT3 LAMP1 LAMP2 LAMTOR1 LAMTOR3 LAMTOR5 LANCL1 LAP3 LARP1 LARP4 LARP7 LARS1 LAS1L LASP1 LBR LCP2 LDHAL6B LEO1 LETM1 LGALS3BP LIAT1 LIG1 LIN7C LIPA LMAN1 LMAN2 LNPEP LONP1 LPXN LRBA LRPAP1 LRPPRC LRRC47 LRRC59 LRRFIP1 LSM1 LSM12 LSM14A LSM14B LSM2 LSM3 LSM6 LSM7 LSM8 LSS LTA4H LTBP1 LUC7L3 LYAR LYPLA1 LYPLAL1 LZIC LZTFL1 M6PR MACROD1 MAD1L1 MAD2L1 MAGED2 MAK16 MALT1 MANF MAP2K1 MAP2K2 MAP2K3 MAP4 MAPK1 MAPK14 MAPK1IP1L MAPKAPK3 MAPKBP1 MAPRE1 MAPRE2 MARCKSL1 MAT2B MATR3 MAVS MAX MBD1 MBD2 MBD3 MCCC2 MCM2 MCM3 MCM4 MCM5 MCM6 MCM7 MCMBP MCRIP1 MCTS1 MDC1 MDH1 MDH2 MEAF6 MED18 MED20 MED28 MEPCE METAP1 METAP2 METTL16 MGA MGMT MIA3 MIEN1 MIF MIS18A MKI67 MKRN2 MLLT1 MMUT MOB4 MOV10 MPHOSPH10 MPHOSPH6 MPHOSPH8 MPP1 MPST MRE11 MRFAP1 MRM3 MRPL1 MRPL11 MRPL12 MRPL15 MRPL19 MRPL23 MRPL30 MRPL39 MRPL4 MRPL41 MRPL44 MRPL46 MRPL49 MRPL54 MRPS14 MRPS16 MRPS22 MRPS23 MRPS27 MRPS31 MRPS7 MRTO4 MT-CO2 MT-CO3 MTA2 MTCH2 MTDH MTHFD1 MTHFD1L MTHFD2 MTMR1 MTPN MTR MTREX MTX2 MVB12A MVD MYB MYBBP1A MYCBP MYCT1 MYDGF MYEF2 MYG1 MYO18A MYO1B MYO1G MZB1 MZT1 NAA10 NAA25 NAA50 NADK2 NAE1 NAGK NAMPT NAPG NARF NARS1 NASP NAT10 NAXE NBN NCAPD2 NCAPD3 NCAPG NCAPH NCAPH2 NCBP1 NCK1 NCOA5 NCOR1 NDC80 NDRG3 NDUFA13 NDUFA2 NDUFA5 NDUFA6 NDUFA8 NDUFA9 NDUFAF2 NDUFB10 NDUFB11 NDUFS1 NDUFS3 NDUFS6 NDUFV1 NDUFV2 NECAP2 NEDD8 NELFA NELFE NENF NFKB1 NHERF1 NHP2 NIFK NIN NIP7 NIPBL NIPSNAP1 NIT2 NME4 NME9 NMT1 NNT NOAZFP NOC2L NOL11 NOL7 NOLC1 NOP10 NOP14 NOP2 NOP53 NOP56 NOP58 NOSIP NPC2 NPEPPS NPLOC4 NPM1 NPM3 NRDC NRGN NSA2 NSF NSFL1C NSMCE2 NSUN2 NSUN5 NTPCR NUCB2 NUCKS1 NUCLEOLIN NUDC NUDCD1 NUDCD2 NUDT1 NUDT2 NUDT21 NUDT5 NUF2 NUFIP2 NUMA1 NUP107 NUP133 NUP153 NUP155 NUP160 NUP188 NUP205 NUP210 NUP214 NUP35 NUP37 NUP43 NUP50 NUP54 NUP58 NUP62 NUP85 NUP88 NUP93 NUP98 NUSAP1 NUTF2 NXF1 OARD1 OBI1 OCIAD1 OCIAD2 ODF1 OGFOD1 OGFR OGT OLA1 OR10G3 OR1S2 OSBP OSBPL8 OSGEP OSTF1 OTUD6B OXCT1 OXSR1 P4HA1 P4HB PA2G4 PABPN1 PACSIN2 PAF1 PAFAH1B1 PAFAH1B2 PAFAH1B3 PAICS PAIP1 PAIP2 PALB2 PALM2AKAP2 PAM16 PAPSS1 PARK7 PARN PARP1 PASK PAXX PBK PBRM1 PCDH8 PCID2 PCLAF PCM1 PCMT1 PCMTD2 PCNA PCNP PCNT PDAP1 PDCD10 PDCD11 PDCD2L PDCD4 PDCD5 PDCD6 PDCD6IP PDCL3 PDE12 PDE4DIP PDE6D PDHA1 PDHB PDHX PDIA3 PDIA4 PDIA6 PDLIM1 PDPR PDS5A PDS5B PDSS1 PDXDC1 PDXP PEA15 PEBP1 PECAM1 PELO PELP1 PEPD PES1 PEX14 PFAS PFDN1 PFDN2 PFDN4 PFDN5 PFDN6 PFKFB3 PFKP PFN1 PFN2 PGAM5 PGD PGLS PGM1 PGM2 PGRMC1 PHAX PHB1 PHB2 PHF5A PHF6 PHGDH PHPT1 PICALM PIN4 PITPNA PITPNB PITRM1 PKN1 PLAA PLCG1 PLEC PLIN3 PLK1 PLK4 PLPBP PLRG1 PML PMPCA PMPCB PMVK PNN PNO1 PNP PNPT1 POGZ POLA1 POLA2 POLD1 POLD2 POLDIP2 POLDIP3 POLE3 POLR1C POLR1F POLR2A POLR2B POLR2C POLR2D POLR2E POLR2H POLR2M POMP POP7 PPA1 PPA2 PPAT PPCS PPHLN1 PPIB PPID PPIE PPIF PPIG PPIH PPIL3 PPIL4 PPM1A PPM1F PPM1G PPME1 PPP1R12A PPP1R13B PPP1R18 PPP1R7 PPP1R8 PPP4R2 PPP4R3A PPP5C PPP6C PPP6R1 PPP6R3 PPT1 PPWD1 PQBP1 PRC1 PRDX3 PRDX5 PRDX6 PREB PREP PRIM1 PRKAA1 PRKAG1 PRKAR2A PRKCSH PRKDC PRMT5 PRPF19 PRPF31 PRPF38A PRPF4 PRPF6 PRPF8 PRPSAP1 PRPSAP2 PRRC1 PSAP PSAT1 PSIP1 PSMA1 PSMA2 PSMA3 PSMA4 PSMA5 PSMA6 PSMB1 PSMB10 PSMB2 PSMB3 PSMB4 PSMB5 PSMB6 PSMB7 PSMB8 PSMB9 PSMC1 PSMC2 PSMC3 PSMC4 PSMC5 PSMC6 PSMD1 PSMD10 PSMD11 PSMD12 PSMD13 PSMD2 PSMD3 PSMD5 PSMD6 PSMD7 PSMD8 PSMD9 PSME1 PSME2 PSME3 PSME3IP1 PSMF1 PSPC1 PTCD3 PTER PTGES3 PTMA PTMS PTPA PTPN1 PTPN11 PTPN18 PTPN2 PTPN23 PTPN6 PTPN7 PTPRC PTPRCAP PTRH2 PUF60 PURA PURB PUS1 PUS10 PUS7 PWP1 PYGB QNG1 QTRT1 RAB14 RAB18 RAB21 RAB35 RAB7A RABEP1 RABGAP1 RACGAP1 RACK1 RAD21 RAD50 RAD51 RAE1 RALY RAN RANBP1 RANBP3 RANBP9 RANGAP1 RAP1GDS1 RARS1 RASAL3 RB1 RBBP6 RBM10 RBM12 RBM12B RBM14 RBM17 RBM22 RBM25 RBM26 RBM27 RBM28 RBM3 RBM34 RBM42 RBM5 RBM8A RBX1 RCC1 RCC2 RCN1 RCN2 RCSD1 RECQL RELA RER1 REXO2 REXO4 RFC1 RFC2 RFC4 RFC5 RFK RFWD3 RFXAP RHOG RIGI RING1 RIOK2 RIOK3 RIOX1 RIOX2 RLIG1 RMDN1 RMND5A RNASEH2A RNASEH2B RNASEH2C RNASEL RNF114 RNF126 RNF138 RNF181 RNF213 RNH1 RNMT RNPEP RNPS1 RO60 RP2 RPA1 RPA2 RPA3 RPAP3 RPIA RPL10A RPL11 RPL12 RPL13 RPL14 RPL17 RPL18 RPL18A RPL19 RPL21 RPL22 RPL23 RPL23A RPL24 RPL27 RPL27A RPL28 RPL29 RPL30 RPL31 RPL32 RPL34 RPL35 RPL35A RPL36 RPL37A RPL38 RPL4 RPL5 RPL6 RPL7 RPL7A RPL8 RPL9 RPLP1 RPLP2 RPN1 RPN2 RPP30 RPRD1B RPS11 RPS12 RPS13 RPS14 RPS15 RPS15A RPS16 RPS17 RPS18 RPS19 RPS2 RPS20 RPS21 RPS23 RPS24 RPS25 RPS28 RPS3 RPS3A RPS5 RPS6 RPS6KA3 RPS7 RPS8 RPS9 RPSA RRAGC RRAS2 RRBP1 RRM1 RRP1 RRP12 RRP1B RRP9 RRS1 RSL1D1 RSL24D1 RSRC1 RSU1 RTCB RTF1 RTF2 RTN4 RTRAF RUFY1 RUNX1 RUVBL1 RUVBL2 RWDD4 SAAL1 SACM1L SAE1 SAMM50 SAP18 SAP30 SAP30BP SARNP SARS2 SART1 SART3 SASH3 SATB1 SBDS SCAF4 SCCPDH SCD SCLY SCML2 SCP2 SCRN1 SCYL1 SDE2 SDF2L1 SDF4 SDHA SDHB SEC11C SEC13 SEC16A SEC22B SEC23B SEC24B SEC24C SEC24D SEC31A SEC61B SEC62 SEH1L SELL SEMA4D SEPHS1 SERBP1 SERF2 SERPINB8 SETDB1 SF1 SF3A1 SF3A2 SF3A3 SF3B1 SF3B2 SF3B3 SF3B4 SF3B5 SF3B6 SFXN1 SGTA SH3BGRL SH3BGRL3 SH3GLB1 SH3KBP1 SHMT1 SHMT2 SHQ1 SIN3A SIRT1 SIT1 SIX6 SKA1 SKIC8 SKP1 SLBP SLC12A7 SLC1A4 SLC1A5 SLC22A16 SLC25A11 SLC25A3 SLC29A1 SLC35A4 SLC38A2 SLC3A2 SLC4A1AP SLC7A1 SLC7A5 SLIRP SLIT3 SLK SLTM SMARCD2 SMARCE1 SMC1A SMC2 SMC3 SMC4 SMC6 SMNDC1 SMS SMU1 SNAP23 SNAP29 SND1 SNRNP200 SNRNP27 SNRNP40 SNRNP70 SNRPA SNRPA1 SNRPB2 SNRPC SNRPD1 SNRPD2 SNRPD3 SNRPE SNRPF SNU13 SNW1 SNX12 SNX3 SNX6 SOAT1 SOD1 SON SORD SOX4 SP1 SP3 SPACA5 SPAG5 SPAG9 SPC24 SPC25 SPCS2 SPIN1 SPN SPPL2A SPTAN1 SPTLC1 SPTY2D1 SQSTM1 SRA1 SRI SRM SRP14 SRP19 SRP54 SRP68 SRP72 SRP9 SRPK1 SRPK2 SRPRB SRRM1 SRRM2 SRRT SRSF11 SSB SSBP1 SSR1 SSR3 SSR4 SSRP1 SSU72 STAMBP STAT1 STAU1 STAU2 STIM1 STIP1 STK39 STOML2 STRAP STRN3 STT3A STT3B STX12 STX8 STXBP1 STXBP2 SUB1 SUCLA2 SUCLG1 SUDS3 SUGT1 SUMF2 SUMO1 SUPT16H SUPT4H1 SUPT5H SUPT6H SUPV3L1 SURF4 SURF6 SUZ12 SYAP1 SYF2 SYMPK SYNE2 SYNGR2 SYNRG SYPL1 SYVN1 TACC1 TACC3 TAF10 TAGLN2 TALDO1 TAOK3 TARBP1 TARDBP TATDN1 TBC1D15 TBC1D23 TBC1D5 TBCA TBCB TBCD TBL3 TCERG1 TCF3 TCOF1 TCP1 TCP11L1 TDP2 TECR TERF2IP TFAM TFG TFIP11 TGS1 THAP11 THOC1 THOC2 THOC3 THOC5 THOP1 THRAP3 THUMPD1 THUMPD3 THYN1 TIMCC TIMM13 TIMM44 TIMM50 TIMM8A TIMM8B TIMM9 TIPARP TIPIN TIPRL TKFC TKT TKTL1 TLE5 TLR2 TM9SF2 TM9SF3 TM9SF4 TMA7 TMED10 TMED2 TMED4 TMED7 TMEM106B TMEM109 TMEM132D TMEM165 TMEM263 TMEM33 TMEM41B TMEM43 TMOD3 TMPO TMSB4X TMX1 TMX2 TNNI2 TNPO3 TOLLIP TOMM22 TOMM34 TOMM40 TOMM6 TOMM70 TOR1AIP1 TOX TOX4 TP53BP1 TP53RK TPD52 TPD52L2 TPI1 TPM3 TPM4 TPP2 TPR TPT1 TPX2 TRA2A TRA2B TRAF3IP3 TRAP1 TRAPPC13 TRAPPC2L TRAPPC3 TRAPPC6B TRAT1 TRIAP1 TRIM25 TRIM26 TRIM28 TRIM56 TRIP11 TRIP12 TRIP13 TRIP4 TRIR TRMT10C TRMT112 TRMT1L TRMT6 TRMT61A TRNT1 TRPC1 TSG101 TSLIG3B TSN TSNAX TSPAN7 TSSC4 TSTD1 TTC1 TTC4 TTF2 TTLL12 TUBB1 TUBE1 TUFM TXLNA TXN TXN2 TXNDC12 TXNDC17 TXNDC5 TXNDC9 TXNL1 TYMS TYW3 U2AF2 U2SURP UBA1 UBA2 UBA5 UBA6 UBAP2L UBE2A UBE2C UBE2E1 UBE2G1 UBE2I UBE2K UBE2L3 UBE2L6 UBE2M UBE2O UBE2R2 UBE2S UBE2T UBE3A UBE4A UBL4A UBLCP1 UBR1 UBR4 UBR5 UBR7 UBTF UBXN1 UCHL3 UCHL5 UCK2 UFC1 UFD1 UFL1 UFM1 UGGT1 UMPS UNG UPF1 UQCC1 UQCR10 UQCRB UQCRC1 UQCRC2 UQCRFS1 URM1 USF1 USO1 USP10 USP14 USP15 USP39 USP47 USP5 USP7 UTP11 UTP15 UTP18 UTP25 UTP6 VAMP2 VAMP5 VAMP7 VARS1 VAT1 VBP1 VCP VDAC1 VDAC2 VDAC3 VIRMA VPS13C VPS26A VPS26B VPS29 VPS35 VPS37A VPS45 VRK1 VTA1 WAPL WARS1 WAS WBP11 WBP2 WBP4 WDHD1 WDR1 WDR12 WDR3 WDR33 WDR36 WDR43 WDR44 WDR46 WDR48 WDR5 WDR74 WDR75 WDR76 WDR77 WDR82 WNK1 WRNIP1 WTAP XAB2 XIRP1 XPA XPNPEP1 XPO1 XPO4 XPO5 XPO7 XPOT XRCC4 XRCC5 XRCC6 XRN2 YARS1 YKT6 YLPM1 YTHDC1 ZC3H11A ZC3H13 ZC3H14 ZC3H15 ZC3H18 ZC3H4 ZC3HAV1 ZC3HAV1L ZC3HC1 ZCCHC8 ZEB1 ZFAND6 ZFP36L2 ZFR ZGPAT ZMYM4 ZNF185 ZNF207 ZNF215 ZNF22 ZNF326 ZNF428 ZNF512 ZNF574 ZNF598 ZNF706 ZNHIT6 ZNRD2 ZPR1 ZRANB2 ZW10 ZWINT ZYX
